Paper: PMC7726493 (part 1 of 2)
Source: Rummagene, which extracts columns of genes from supplementary tables. Genes are given as human symbols even where the study used another organism, and not in the table's order.

Column: EXCLI-19-1459-s-023.txt--TF; EXCLI-19-1459-s-025.txt--TF; EXCLI-19-1459-s-024.txt--TF; EXCLI-19-1459-s-012.txt--TF; EXCLI-19-1459-s-016.txt--TF; and 7 more
Caption: supplementary_text_file_5_Signature upregulation BPS Man 12
Genes (63): ELF5, SPI1, NR2F1, INSM1, NR4A2, NHLH1, ESR2, EBF1, PLAG1, ELK4, HNF1B, HNF1A, CTCF, FEV, TBP, TEAD1, NFKB1, NFE2L2, GABPA, SRY, NFATC2, HLF, ZNF354C, TBXT, CREB1, RREB1, CEBPA, NR3C1, IRF1, STAT1, NFIL3, ESR1, HNF4A, SP1, IRF2, JUN, SRF, SOX9, REST, E2F1, FOXA1, PPARG, NKX3-1, SPIB, HOXA5, ZEB1, RUNX1, HINFP, ELK1, FOXD1, RELA, NFYA, FOXO3, YY1, FOXF2, USF1, MAX, MEF2A, PBX1, REL, ARID3A, TP53, FOXI1

Column: EXCLI-19-1459-s-004.xlsx-Bisphenol_A_only_n_843-Gene_Symbol
Caption: supplementary_tables_1B_Differential genes, Man12 downregulated
Genes (520): IGFBP4, RHOF, VMP1, LRRC8A, SLC6A6, DAPP1, KRT6A, SPOCD1, CSRP1, DUSP16, PLA1A, PTGER4, G0S2, SLC44A4, SOCS3, HPX, SH3KBP1, EGR1, ZNF697, EFNB2, KLF10, PIK3AP1, THBD, ADGRF4, FAM20A, RAP2B, UGCG, DNAH5, PDK4, ANGPTL2, INAVA, S100A7, KCNMA1, DUSP10, PRSS23, FBXO32, SEMA5A, RGCC, HS3ST3B1, EHF, LUZP1, TNFSF15, HIVEP3, CARD10, THAP2, SGPP2, LYPD3, MT1G, C2CD4A, BMAL2, FAM241A, THSD4, LURAP1L, FOS, DDX60, TGFA, RASA3, CDV3, RAB33A, GJA1, MYL12A, TGFB1I1, CLCF1, TPK1, SLC25A37, S100A2, MUCL1, PLXNA2, NCF2, CD274, L3MBTL4, PPP1R3B, KDM7A, NFKB2, CASP1, SKIL, PAG1, HMOX1, F3, RHOB, TNFRSF11B, NUAK1, TRAF3, TYMP, RCAN1, TRPM3, ANKLE2, PIEZO2, MYH4, C3orf52, TRIM69, STEAP4, CFH, DSE, SOCS6, PNP, ZFAND5, REL, BTBD19, NR4A3, ABL2, ZYX, LRFN5, MYO10, PNKD, KLHL13, PLXNC1, CHML, GJB3, NFKBIZ, ERAP2, GEM, PODXL, STK10, ELOVL7, IER2, SERPINB8, SPRING1, GRAMD2B, CA4, HBEGF, TNFRSF9, TGFB2, F2RL1, NABP1, AFF4, PCK1, PTGS2, HIPK3, LRRC49, JAK1, S100A9, MT1M, SLC22A4, NRP1, SPRY2, GPR155, SMAD3, DUSP5, CFLAR, L1CAM, NOG, CD200, CDH2, ADGRG7, RNF217, EHD4, PCDH7, B3GNT5, SLC7A6, NAB1, SLC20A1, NOD2, CCDC85B, TFPI2, PROCR, BAZ1A, INSL4, MUC13, GLRX, MYO1B, PGM2L1, SHH, ZNF83, USP53, TNS4, OPTN, IFNGR1, CXCL2, RALB, COL1A1, OVOL1, SHB, OSMR, NT5E, SERPINE1, OAS3, APOB, ELL2, MPV17L, CSGALNACT2, CEBPD, ITGB4, TRIB1, DUSP1, CHST11, BHLHE40, KLF7, DUSP6, FAM43A, HKDC1, KLHL21, SSUH2, MMP2, HAL, CD47, MSN, ZC3H12D, LMBRD2, PLEK2, OAS1, TM4SF18, BCLAF3, ELK3, SMURF1, PRR9, FN1, ICAM1, SMAD7, PTPRE, GLIPR1, ABHD2, FRMD6, NNMT, MYADM, ACSL5, CYP27B1, SLC41A2, GCNT3, MCTP1, CLMN, WWC1, CD59, PFKFB3, TREM1, AREG, MAPK13, CCNL1, OAS2, RBBP6, CYP1B1, CARD6, ENC1, RBM24, SPRED2, CD44, CYYR1, SFPQ, GJB2, CPXM2, KLHL5, ITPRIP, SH3RF3, GAL, ETS2, TMEM200A, CRYAB, AKAP12, EPSTI1, PANX1, NTM, FOSL2, PAPPA, ARHGAP31, LIPG, SEC14L1, FOSB, ART4, NOSTRIN, IGFBP5, SLC46A1, SVIL, VPS37B, PDLIM5, CYP3A5, TNFSF10, PPP3CC, BTG1, MAP3K8, HSPA6, INHBC, SEC14L2, WIPF1, SERPINB9, CDC42EP2, ATP11B, PMP22, SGK1, IL18R1, DDX60L, PCYT1A, LRRC4, IL18, TAGLN2, EFHD2, TGM2, BCL10, TACSTD2, ZNF267, APOH, TM4SF1, DUOX2, KLF2, ARL5B, SLC39A9, FHOD3, FGD6, GBP2, OLR1, CDKN2B, APOBEC3B, SPHK1, FNIP1, TOR4A, OLAH, IL23A, STAT4, IL4R, NFKB1, IL33R, DNAAF1, ZFP36, ZEB1, EGR3, LGSN, TSHZ3, FAM110C, HIVEP1, EID3, CFB, EDN1, ZNF165, H4C8, LDLR, DPYSL3, FBLIM1, OGFRL1, TNC, EPHA2, UBE2QL1, HDAC9, TRIM8, KLF4, SLN, NFE2L3, PNRC1, KLF3, TIPARP, ARSI, CMPK2, MAFF, IRAK2, PPP1R18, PTPRB, AMPD3, ZBTB20, RASA2, SPRY4, TANK, IVL, LPL, MAST4, IFI44L, PHKG2, ST6GALNAC1, RNF19A, ISG20, THBS1, RFTN1, LBP, DOCK5, H2AC8, EHD1, SDC4, CSRNP1, SOX9, CPA2, CDK5R1, PLAUR, NFKBIE, ATF3, BDKRB2, ELF3, RSPO3, HSPH1, XDH, GAREM1, RELB, EMP1, KANSL1L, RGS4, HIVEP2, GK, KRT6B, CCDC50, PROX1, TM4SF4, NKX3-1, B2M, DCDC2, ANGPTL4, ITGAV, TFPI, GK3, MXD1, PPP1R15A, TLR4, PLIN2, SPRED1, COL22A1, AMIGO2, CASP5, EGR2, TCIM, FLRT3, RAPGEF5, CDK17, RAP1GAP2, CPS1, GPRC5A, MICAL2, ANXA1, FILIP1, NEDD9, FRK, GPRC5B, FOSL1, NRCAM, KLF6, PLA2G4C, DNAJB1, BMP2, CDC42SE1, MAF, IER3, NEDD4L, GSTO1, PTGES, TNFAIP8, RAB31, SERPINB2, MCL1, NAMPT, PDE10A, LAMC2, FLT1, IFIT3, ZC3H12C, LAMA3, TNIP1, ESM1, CEACAM1, TNFRSF19, SPATA2L, INHBA, QPCT, PDCD1LG2, PID1, GADD45B, CST3, KIF21B, GDA, GRPEL2, SLC2A6, AGTR1, LRP4, CD9, SOD2, DNAJA4, VEZT, RNF141, TM9SF3, PPP1R1A, DKK1, CFTR, SMURF2, GNA13, VIM, SGMS2, MSI2, MYCT1, C1orf116, LETM2, CTNNB1, PTPN12, JUNB, IL11, PHLDA1, JAG1, TMEM158, MELTF, CLDN1, FLI1, STC1, GBP1, NAV1, CYP2C18, FILIP1L, PLEKHO1, FUT2, ITGA1, MYC, BCAR3, PDPN, IFNGR2, ETS1, DUSP4, BNC1, SAMSN1, ALPK2, MLKL, CYLD, FOXN2, SEMA7A, CYP4X1, RASSF3, BEAN1, UGT2B28, JUN, MARCKS, CPM, FOXQ1, SERPINA1, VASP, KYNU, CHI3L1, ZFP36L1, ADAM8, CCRL2, DUSP7

Column: EXCLI-19-1459-s-004.xlsx-Bisphenol_F_only_n_6-Gene_Symbol
Caption: supplementary_tables_1B_Differential genes, Man12 downregulated
Genes (6): ZNF595, FSCN1, SOX11, MICAL2, NES, ODAPH

Column: EXCLI-19-1459-s-004.xlsx-Bisphenol_S_only_n_33-Gene_Symbol
Caption: supplementary_tables_1B_Differential genes, Man12 downregulated
Genes (28): CPS1, NPNT, NIPBL, AHNAK2, FGD4, OXTR, SORBS2, CEP350, MMP12, TMEM37, CNTN4, KNG1, CTSH, SRPX, SEPTIN11, MET, SLC10A1, EDIL3, RASSF4, RBMS3, SBSPON, ATRX, FBLN5, DIO1, A2M, SFRP1, CNTNAP2, KCNJ16

Column: EXCLI-19-1459-s-004.xlsx-overlap_BPA_BPF_n_140-Gene_Symbol
Caption: supplementary_tables_1B_Differential genes, Man12 downregulated
Genes (88): BIRC3, TNFSF15, CXCL2, NFKBIZ, JMJD1C, FRMD6, NES, LAMB3, EHF, PLPP4, COL8A1, SERPINE1, ELK3, LAMC2, NKAIN4, ADTRP, CP, LMCD1, ADAMTS9, PDGFB, CNTNAP2, ITGA2, NAV3, PIK3CD, S100A3, LTBP2, RND1, MICAL2, TNFRSF9, TNFAIP3, CORO2B, INHBA, CD44, TDO2, CXCL8, CXCL5, LY96, CARD16, PMEPA1, PHLDA1, DUOXA2, CST6, ENC1, CCDC80, ITGB8, MYO10, JAK1, HDAC9, NFKBIA, COXFA4L3, CEBPD, TFPI2, IL24, IRAK2, CXCL1, RGS17, ALOX5AP, MMP9, TFF1, CLTB, PLAU, TRIML2, C3, FERMT1, SOX9, TNF, C11orf96, CXCL3, CCL20, SFN, KYNU, CASZ1, THBS1, IL32, TGFB2, ARL14, MCAM, SPIDR, PAPPA, ICAM1, EREG, MAF, IL1A, KRT6B, PLAUR, BACH2, SLCO2A1, GLIPR1

Column: EXCLI-19-1459-s-004.xlsx-overlap_BPA_BPS_n_43-Gene_Symbol
Caption: supplementary_tables_1B_Differential genes, Man12 downregulated
Genes (34): FMO1, S100A6, CXCL1, PDPN, CPM, ITGB8, KCNJ16, INHBA, IL1A, CLIC6, CHI3L1, CP, DPYSL3, COL22A1, PMEPA1, CNTNAP2, MAF, TNFSF10, SERPINA3, CD109, THBS1, S100A3, SLCO2A1, LTBP2, JAK1, MMP9, CCDC80, TNF, S100A4, SERPINA1, TNS1, PCDH7, MGAM, TUBA1A

Column: EXCLI-19-1459-s-004.xlsx-overlap_BPF_BPS_n_27-Gene_Symbol
Caption: supplementary_tables_1B_Differential genes, Man12 downregulated
Genes (20): TNF, PMEPA1, FCHO2, OSBPL8, IL1A, S100A3, MAF, SLCO2A1, LINGO2, CCDC80, THBS1, LTBP2, DST, CP, ITGB8, JAK1, COBLL1, CXCL1, MMP9, INHBA

Column: EXCLI-19-1459-s-004.xlsx-overlap_all_n_22-Gene_Symbol
Caption: supplementary_tables_1B_Differential genes, Man12 downregulated
Genes (15): S100A3, TNF, SLCO2A1, MMP9, PMEPA1, ITGB8, MAF, THBS1, JAK1, CCDC80, CXCL1, LTBP2, INHBA, IL1A, CP

Column: EXCLI-19-1459-s-004.xlsx-atleast2_n_166-Gene_Symbol
Caption: supplementary_tables_1B_Differential genes, Man12 downregulated
Genes (111): CARD16, COL22A1, ADTRP, TNS1, CNTNAP2, CP, TFPI2, ELK3, CHI3L1, TDO2, ITGA2, NFKBIZ, INHBA, LMCD1, KCNJ16, MICAL2, CXCL5, MYO10, NES, IRAK2, CST6, THBS1, CORO2B, COBLL1, CEBPD, TNF, CXCL8, C11orf96, RGS17, MAF, JAK1, MMP9, C3, MGAM, COL8A1, CXCL1, TNFAIP3, EHF, LTBP2, SERPINA1, PLAU, NAV3, FCHO2, SPIDR, CXCL2, CCDC80, ICAM1, CXCL3, TFF1, ITGB8, IL1A, IL32, NKAIN4, DST, PHLDA1, TUBA1A, PLAUR, KYNU, JMJD1C, CPM, KRT6B, TNFSF15, PCDH7, DUOXA2, CD44, PLPP4, LAMC2, TGFB2, SERPINE1, ENC1, COXFA4L3, MCAM, SLCO2A1, TNFSF10, LY96, PDPN, IL24, NFKBIA, LAMB3, CASZ1, BACH2, RND1, S100A6, CCL20, OSBPL8, TNFRSF9, CLIC6, DPYSL3, SERPINA3, PAPPA, PMEPA1, GLIPR1, EREG, FMO1, HDAC9, S100A3, PDGFB, TRIML2, FERMT1, ARL14, CLTB, CD109, LINGO2, BIRC3, ALOX5AP, FRMD6, PIK3CD, ADAMTS9, SFN, SOX9, S100A4

Column: EXCLI-19-1459-s-021.xlsx-Gene_Table-Unnamed_3; EXCLI-19-1459-s-021.xlsx-Test_Sample_Data-Symbol; EXCLI-19-1459-s-021.xlsx-Control_Sample_Data-Symbol; EXCLI-19-1459-s-021.xlsx-Results-Unnamed_0; EXCLI-19-1459-s-021.xlsx-Scatter_Plot-Unnamed_10; and 60 more
Caption: supplementary_tables_8_H9_BPF
Genes (89): BAX, RPLP0, CRADD, BRAF, TNFRSF1B, CASP4, BIRC6, TP53, FADD, GAPDH, FAS, HRK, CASP6, TRADD, TNFRSF10A, BIRC3, B2M, TNFSF8, CD27, TRAF2, TNFRSF9, BFAR, BIK, BIRC5, NOD1, CD40LG, IL10, TP73, CASP5, BNIP3L, TRAF3, CASP10, PYCARD, AKT1, FASLG, NOL3, CYCS, BCL2L1, CASP2, BAG3, TNFSF10, BCL2L2, CASP14, BAK1, TNFRSF1A, CASP1, BCL10, HPRT1, TP53BP2, BCL2A1, NAIP, AIFM1, BNIP3, CASP3, CIDEB, TNFRSF21, DAPK1, CD40, BIRC2, BAD, MCL1, CFLAR, CD70, IGF1R, NFKB1, LTA, TNFRSF10B, GADD45A, BCL2, TNFRSF25, BID, TNF, CASP7, CIDEA, XIAP, BCL2L10, TNFRSF11B, ACTB, DFFA, CASP8, APAF1, LTBR, DIABLO, ABL1, BAG1, CASP9, RIPK2, BCL2L11, BNIP2

Column: EXCLI-19-1459-s-021.xlsx-Choose_Reference_Genes-Reference_Gene_Symbols; EXCLI-19-1459-s-021.xlsx-Choose_Reference_Genes-Reference_Gene_Symbols_1; EXCLI-19-1459-s-019.xlsx-Choose_Reference_Genes-Reference_Gene_Symbols; EXCLI-19-1459-s-019.xlsx-Choose_Reference_Genes-Reference_Gene_Symbols_1; EXCLI-19-1459-s-027.xlsx-Choose_Reference_Genes-Reference_Gene_Symbols; and 7 more
Caption: supplementary_tables_8_H9_BPF
Genes (5): RPLP0, HPRT1, B2M, GAPDH, ACTB

Column: EXCLI-19-1459-s-021.xlsx-Volcano_Plot-Unnamed_11; EXCLI-19-1459-s-021.xlsx-Volcano_Plot-Unnamed_253; EXCLI-19-1459-s-019.xlsx-Volcano_Plot-Unnamed_11; EXCLI-19-1459-s-019.xlsx-Volcano_Plot-Unnamed_253; EXCLI-19-1459-s-027.xlsx-Volcano_Plot-Unnamed_11; and 7 more
Caption: supplementary_tables_8_H9_BPF
Genes (84): NAIP, BAX, TNFSF10, TNFSF8, CD27, BNIP2, CIDEA, BCL10, GADD45A, NFKB1, BNIP3, TNFRSF25, IL10, HRK, PYCARD, TNFRSF1B, BAG3, CASP5, BCL2A1, CASP10, APAF1, TNFRSF1A, DAPK1, DFFA, CIDEB, CD70, CASP2, BAK1, LTBR, BCL2L1, TNFRSF10A, TNFRSF21, CASP7, CASP9, XIAP, TNFRSF9, CASP3, TRAF2, BAD, BIRC3, FAS, ABL1, TNF, LTA, BCL2L10, BIRC5, TRADD, AKT1, TP73, AIFM1, BCL2L11, TP53BP2, FASLG, MCL1, BIRC2, CASP4, CRADD, BIK, FADD, CASP8, BCL2, BNIP3L, RIPK2, BID, CASP6, TNFRSF11B, NOL3, CASP1, BCL2L2, DIABLO, BAG1, TP53, CYCS, CASP14, BFAR, BRAF, CD40, CFLAR, BIRC6, CD40LG, NOD1, IGF1R, TRAF3, TNFRSF10B

Column: EXCLI-19-1459-s-003.xlsx-Bisphenol_A_only_n_175-Gene_Symbol
Caption: supplementary_tables_1A_Differential genes, Man12 upregulated
Genes (124): ID2, MOXD1, TBC1D32, SCARA3, SESN1, C5orf34, UNC5C, ZSCAN18, GUCY1B1, RADX, FIBIN, ZG16, DTL, NAP1L3, GRAMD2A, TUB, VTCN1, CAND2, SCAI, DLX3, CFAP263, RNF150, ARMCX2, PRR15L, UST, ATP6V1A, SLC25A36, ARL4D, CLDN10, SREK1, RBM43, SLC16A9, SYBU, TBL1X, SCARB1, CDC7, SLC25A27, NAP1L5, NSG1, TRIM45, PAPPA2, TMEM106C, CCBE1, PLS1, WDR72, TESMIN, VAV3, UQCRC2, TKT, CFAP300, WDR76, CYP2R1, DEPP1, RUNX1T1, PSIP1, HOXA1, ABHD10, ADAMTS18, SALL2, NUP210, PNMA8A, COL1A2, SCUBE3, KIZ, FAM217B, NGFR, HOXA3, KCNE3, TPM1, STK32A, XPO1, HSPA4L, HMGN3, SLC16A14, NRG1, ITIH5, MAGEL2, ABI2, GATA3, EGFL6, TRO, ANKRD13A, MDM2, AGAP4, ZMYM2, PBX1, LPAR5, SLC16A6, NLGN4X, PLEKHG4B, PDZRN3, EPB41L4B, BBS9, ZNF101, ACP6, TMEM97, NPPB, SAXO6, KCTD12, TENT5B, PCLO, PEG10, PRIM1, NR2F2, CDO1, MEIS1, WSB1, GAS1, CDC6, CDCA7L, MYCL, RAB11FIP4, ADGRG1, NUDT7, DCXR, SKP2, TET1, FGD3, MEIS2, CSF2RA, FGFR2, CSRNP3, INTU, ADAMTSL4

Column: EXCLI-19-1459-s-003.xlsx-Bisphenol_F_only_n_62-Gene_Symbol
Caption: supplementary_tables_1A_Differential genes, Man12 upregulated
Genes (29): ORMDL3, CBR4, RNF213, ARHGEF7, PABPC1L, HELLS, NSMCE4A, CD276, ANAPC5, IAH1, TASOR2, SLAIN2, DNPEP, RFC5, GLS, OGDH, GM2A, NHLRC3, PPM1A, TGIF1, NUCKS1, MED13L, KRR1, MDM2, AKAP9, KIF13A, RIN2, ZNF431, NAV1

Column: EXCLI-19-1459-s-003.xlsx-Bisphenol_S_only_n_25-Gene_Symbol
Caption: supplementary_tables_1A_Differential genes, Man12 upregulated
Genes (15): CDKN1C, MCM10, ATP6V0D2, FOS, TRIM55, LGALS13, CEP85, PRR14, CGA, CRH, PIP5K1A, AIG1, TRIB1, HMOX1, FUBP3

Column: EXCLI-19-1459-s-003.xlsx-overlap_BPA_BPF_n_19-Gene_Symbol
Caption: supplementary_tables_1A_Differential genes, Man12 upregulated
Genes (10): L3MBTL1, FBXO9, GOLGA4, CDCA7, RSKR, PDK3, TAF15, NAA25, SDHAF4, ARGLU1

Column: EXCLI-19-1459-s-003.xlsx-overlap_BPA_BPS_n_12-Gene_Symbol
Caption: supplementary_tables_1A_Differential genes, Man12 upregulated
Genes (9): GNG2, RSKR, CDCA7, ATP6V0D2, TAF15, DUSP15, CDC6, ARGLU1, FBXO9

Column: EXCLI-19-1459-s-003.xlsx-overlap_BPF_BPS_n_15-Gene_Symbol
Caption: supplementary_tables_1A_Differential genes, Man12 upregulated
Genes (8): ARGLU1, ATXN2L, CDCA7, RSKR, TAF15, OSBP, FBXO9, EML2

Column: EXCLI-19-1459-s-003.xlsx-overlap_all_n_7-Gene_Symbol
Caption: supplementary_tables_1A_Differential genes, Man12 upregulated
Genes (5): RSKR, TAF15, FBXO9, ARGLU1, CDCA7

Column: EXCLI-19-1459-s-003.xlsx-atleast2_n_32-Gene_Symbol
Caption: supplementary_tables_1A_Differential genes, Man12 upregulated
Genes (17): TAF15, NAA25, OSBP, GNG2, SDHAF4, CDC6, EML2, DUSP15, L3MBTL1, RSKR, ARGLU1, FBXO9, PDK3, ATXN2L, CDCA7, ATP6V0D2, GOLGA4

Column: EXCLI-19-1459-s-027.xlsx-Scatter_Plot_genes_interest-Unnamed_10
Caption: supplementary_tables_7_M12_BPF
Genes (17): CASP4, AIFM1, TNFRSF25, TNFRSF1B, TNFRSF10A, TRAF3, CD70, CASP1, BNIP3L, NAIP, TNF, TP53BP2, CD40, GADD45A, TNFRSF9, CD40LG, FAS

Column: EXCLI-19-1459-s-006.xlsx-Bisphenol_A_only_n_37-Gene_Symbol
Caption: supplementary_tables_2B_Differential genes, H9 downregulated
Genes (24): CLDN18, SLITRK6, CCDC80, HMGCS2, FBLIM1, CDH3, TNC, ACTC1, MMP9, ISL1, C11orf96, COL16A1, COL1A1, TCIM, MFAP2, PCDH9, BMP1, S100A3, COL5A1, S100A4, OSR2, CHI3L2, SFRP1, ITGA2

Column: EXCLI-19-1459-s-006.xlsx-Bisphenol_F_only_n_511-Gene_Symbol
Caption: supplementary_tables_2B_Differential genes, H9 downregulated
Genes (340): PGM2L1, SLC2A2, CPE, LGALS4, TMEM139, ITIH4, BUB1, GCNT3, PC, FLT1, ANXA13, C1S, SCUBE2, KIF14, AGR2, TUBA4A, KIF26B, DLGAP5, DUOX2, IL22RA1, TMPRSS2, CEACAM1, HPD, CSF2RB, CRACDL, GPX3, NR1H4, ADGRA2, HHLA2, TMEM176A, DAB1, CD44, PNRC1, CA3, SOD2, PID1, TRABD2B, BCL2A1, KCNK6, SCN9A, HP, CXCL2, RDX, ADGRG7, JUNB, CLDN23, CTSE, ABCC6, MUC1, PITX2, SPATA17, AVPR1A, ALB, HSD17B11, FMO5, GADL1, LIPG, RARRES1, KCNJ16, TDO2, CYP2C18, ASGR2, SLC22A3, KCNJ13, CFTR, TESC, AMBP, CYP3A5, ID2, CDH17, KNG1, AKR1D1, F2, STC1, APOH, GPRC5B, IFNAR2, VCAM1, CARD16, HPGD, HYAL1, GOLM1, IL1RAP, ENC1, TMEM37, CRYAB, PIK3C2G, CYP39A1, TRIM9, TFPI2, MATN3, F5, ERP27, TMC5, VSIG10L, CLIC5, CPB2, LRG1, FOXA1, PAPSS2, USH1C, PIEZO2, AGTR1, SPOCD1, PALMD, GDA, ANXA4, MAF, GBP1, IFNGR1, EPS8L3, LIPH, PRRG1, RAB27A, NR5A2, PHTF1, SKA1, MAOA, ENAH, PRAP1, SLC30A10, SRPX2, ABCC2, PROX1, PROCR, HAO2, STEAP1, RCAN2, CORO2B, FAM20A, ABLIM3, UGT3A1, SERPING1, TMEM132D, LYPD1, LGALS14, TRPM6, TM6SF2, HNF4G, MASP1, KIF20A, CDH6, SLC51B, NRP2, SPON1, SLC3A1, PDE5A, CNTN4, CASZ1, FLI1, HNMT, SULT1A1, COL4A4, TIMP2, LTBP2, NOD2, EVL, ST6GALNAC2, MFNG, CLDN1, SYT17, GK, IGFBP1, MYL3, ZNF431, SCARB1, HAVCR2, SERPINA1, UGT2B28, SEZ6L2, BAAT, RASL12, SLC26A2, PRSS23, KRT23, SEMA4B, TJP3, SPOCK1, PLOD1, KYNU, ZG16, PON2, LRP4, PCDHB5, TFPI, CEACAM6, LAMA3, MYO1B, SBSPON, ACMSD, RAI2, CLIC6, MICAL1, PPP2R1B, PCSK6, MXRA7, TMEM74B, CD24, C8B, CNTNAP2, LRATD1, NES, PTPRO, SHH, WWTR1, ENPP2, ELOVL2, IL15, RNASET2, GGTLC1, PI3, IDH2, TUBA1A, ORM1, CGA, SLC51A, GALNT5, ADAM12, NID1, SUSD3, EFHC2, CPS1, FYB2, GBP2, PLEKHB1, FGL1, TM4SF1, DPP4, ABCB11, PRSS2, CASP1, F13B, SLC37A1, PPP1R1A, NFE2L3, ARHGAP26, APCDD1, TFF1, KLHL13, ALPK2, F3, DNAJC22, NFKBIZ, YPEL2, TRIM63, IL18, SERPIND1, NFIC, TNS1, RFTN1, TIFA, SMTN, VCAN, CALML4, MMP11, MMP10, NNMT, PLAC8, WNT4, SLC19A3, SELENOP, RIPK3, BMP8B, TMEM176B, CLRN3, ETNK1, PLA2G12B, CYP2C9, SORBS1, TIPE1, MT1M, EFEMP1, AHSG, ALDOB, GPC6, ITGB8, DEFB1, FNDC4, LGSN, TNFRSF9, CAMK2N1, FABP5, ECM2, DYSF, ANGPTL3, TPST1, HSD3B1, KLK13, TAFA5, TMEM45B, ASL, GFPT2, ANG, SCN7A, PTPRG, HKDC1, UACA, FAM131B, SORBS2, MAOB, TNFSF10, FUT2, SLC2A12, TMT1B, SYTL5, MAP3K20, KDELR3, TSPAN8, VIL1, CXXC5, PROS1, PCDH7, SERPINA6, FN1, MUC13, ASPH, PCED1B, CFI, SERPINA7, CA4, CPM, ABCB1, MELTF, SLC6A6, RASSF5, IL1A, LGALS2, SERPINA10, HPR, PYCARD, COL2A1, SUSD2, TF, UNC5CL, LIPC, CYP26A1, SULT1E1, CPEB1, MYH4, ACE2
